Paper: PMC13787985
Gene lists read by software from the paper's tables and supplementary files (Rummagene). Names were converted to human gene symbols, whatever the organism studied; row order is not kept.

Column: 43018_2026_1257_MOESM1_ESM.pdf-6-Gene_symbol
Genes (5): B2M, ELK1, FOXP3, GAPDH, HRH1

Column: 43018_2026_1257_MOESM9_ESM.xlsx-7C-Human_Treg_RNA_seq_Treg_Baso_Lora_vs_Treg_Baso
Genes (31): ADCK5, ATP5MF-PTCD1, ATPSCKMT, CAMKMT, CBX8, CEP97, CHEK2, CXorf65, FAM217B, FDX2, FNTB, G6PC3, IL3, MARCHF9, MECR, NDUFA12, NTAN1, OXLD1, PIGF, POC5, POLE4, PPP2R5B, S100A4, SERTAD1, SPICE1, THRA, TMEM141, XKR8, ZACN, ZFAND6, ZNF182
